Source: Rummagene, which extracts columns of genes from supplementary tables. Genes are given as human symbols even where the study used another organism, and not in the table's order.

Genes (20): ATG16L1, ATG5, BNIP3, FOS, FOXO1, FOXO3, GABARAP, GABARAPL2, LAMP1, MAPK8, PIK3C3, PINK1, RB1CC1, SIRT1, SQSTM1, STK11, TP53, ULK1, VEGFA, WIPI2
Column: 42494_2024_Article_160.nxml-Table_1-Genes

Genes (7): BNIP3, ERBB2, FOXO3, SERPINA1, SQSTM1, VEGFA, WIPI2
Column: 42494_2024_Article_160.nxml-Table_2-Genes

Genes (40): ATG16L1, ATG5, BAX, BCL2, BNIP3, CANX, CAPN1, CCL2, CD46, CFLAR, CXCR4, ERBB2, FKBP1A, FOS, FOXO1, FOXO3, GABARAP, GABARAPL2, GRID2, HSPB8, IKBKB, ITPR1, LAMP1, MAPK1, MAPK8, MLST8, NRG1, PIK3C3, PINK1, RB1CC1, SERPINA1, SESN2, SIRT1, SPNS1, SQSTM1, STK11, TP53, ULK1, VEGFA, WIPI2
Column: 42494_2024_160_MOESM1_ESM.docx-0-Gene_Symbol

Paper: PMC11960276
